Paper: PMC12034850
Source: Rummagene, which extracts columns of genes from supplementary tables. Genes are given as human symbols even where the study used another organism, and not in the table's order.

Column: JCMM-29-e70562-s001.docx-1-Genes
Genes (174): EMC2, KAT6A, SRRT, TAP1, JAK1, PDIA3, TGFBR2, EIF3H, NUP188, BECN1, PPP2R3C, TBK1, PIGS, MTA2, ADAR, AHSA1, ACTB, PKN2, HSPA13, UBR5, PCBP2, TMEM208, BCL2L1, SOCS1, SETD1A, CALR, ATP13A1, VPS35, SUSD6, WDR7, TNFRSF1B, JAK2, SLC25A32, RGP1, MOGS, MEN1, HEMK2, HDGFL2, PDSS2, MED24, NDUFA13, DPH5, UXS1, RB1CC1, TNFAIP3, JAGN1, NCBP1, PPP1R8, IKBKB, ERP44, PPP1CA, NXT1, RNF31, UBE2G2, FADD, CFLAR, TAB2, IFNGR1, VPS4B, KMT2A, CAD, TNFRSF1A, TAB1, ATG3, DICER1, HDAC1, KLF16, SETDB1, PCED1B, ERAP1, SARNP, RCE1, SPCS1, DET1, HIRA, HEXIM1, NDUFAF6, TRPM7, SRSF7, IST1, PIGQ, OTUD5, GPAA1, JMJD6, LIPT2, ATG14, VDAC2, BOLA3, HCFC2, SMG7, IPPK, AGO2, ATG12, CEP55, RBCK1, DOT1L, RBM15, EMC3, WIPI2, TMEM127, INO80, PTAR1, ARF6, COX6C, VPS16, EMC6, CHMP5, STAT2, FITM2, UBE2N, EMC8, PIGT, BRAT1, IRF1, MED23, STOML2, PSMB8, OTULIN, ATXN7L3, NPLOC4, PSMG1, BRPF1, IRF9, PPP2R2A, DCP1A, YAP1, DNTTIP1, TAPBP, UFL1, FNTB, EMC4, ZC3H3, ATG7, S100PBP, CREBBP, PIGU, TFRC, CHIC2, PIGK, VPS13A, GALE, GLS, PRKCSH, WDR83, SCAF4, MAP3K7, MGAT1, ATG101, CUL3, ATG9A, ATG5, VPS29, MAPK1, TRADD, MED16, TRAF2, RIC1, ZCCHC14, PSMB9, F8A1, ACAD9, B2M, WWP2, TAP2, FAS, STAT1, PI4KB, PTPN2, UFC1, PDCD6IP, ATG10, IKBKG, USP7, IFNGR2

Column: JCMM-29-e70562-s001.docx-4-Unnamed_0
Genes (7): TAP1, FAS, SOCS1, GAPDH, TAP2, IRF1, CHMP5
